Paper: PMC4445387
Gene lists read by software from the paper's tables and supplementary files (Rummagene). Names were converted to human gene symbols, whatever the organism studied; row order is not kept.

Column: Table_1.XLS-2log2-Supplemental_Table_1_Gene_expression_profiles_in_the_33_activated_macrophage_types_for_the_1874_regulated_transcripts
Caption: of the regulated transcripts and calculated expression changes are provided as supplemental material (Table **S1**)  Gene expression profiles in the 33 activated macrophage types for the 1874 regulated transcripts  Click here for additional data file
Genes (1507): PLAGL2, OLFML3, ANKRD55, FZD5, ACKR3, ITGB5, PLEKHG4, HEY2, APOC1, ODAD3, ABLIM3, NEK6, ISG15, PIP, CYB561A3, AIFM2, OCM, PNMA2, ZC3H12A, CD59, MNDA, TRIM31, GPBAR1, SLC2A14, ACAT2, MMP14, UBE4B, ITGB8, GPR68, GAS2L3, ITPKC, MMP12, LTA4H, CD1B, TECR, SH3BGRL3, RIPK3, ALOX5, SHPK, PSTPIP2, IL23A, TGM2, THADA, KCNH6, ALOX15, RFX2, OTOF, QPRT, TP53INP2, SLC36A1, GEM, BLOC1S2, CAMP, SLC6A4, KCNMA1, PDLIM1, TOMM34, SCIN, RAB33A, C5, GMPR, MYO1G, APOBEC3F, CALHM3, PI3, APOBEC3B, FCER2, FAM81A, RNF139, CHDH, CCL13, CLEC4A, CD93, TLR2, ACOX2, RRS1, TARP, COL22A1, UBALD2, ADAM8, CCDC85A, COLEC12, SLITRK4, ETV7, HEPN1, IL18R1, MSC, G0S2, DUSP5, WIPI1, SCG3, DHRS11, CBR1, ACACB, SCO2, IGSF21, MRC1, WWP1, KLRG2, PLAU, CES1, SNAI3, CHI3L2, LYPLAL1, NEK8, DCSTAMP, GALNTL5, EGLN1, FCER1A, MGST1, RPL22, GCLC, H1-2, PAPSS2, PDGFC, ZSCAN16, SYT17, RIPK2, LRRC32, CLCF1, FAM20A, UPP1, NEU4, DHRS9, CGNL1, NRROS, IL17RB, STK26, APPL2, ZBP1, PAK1, MMP25, LRPPRC, ACSL1, PAQR4, UGCG, CXCL2, LPL, SIGLEC16, RIN1, CUL1, ITPRIP, SNX5, ISG20, SLAMF7, SFMBT2, BATF, TNF, ASAP2, CD72, SCARB1, HTRA4, EZH2, KCNK13, ZNF682, PXYLP1, SLC2A6, CADM1, APOL2, CLDN12, EIF4B, EPHX1, DUSP23, CRABP1, TRIM6, STX11, SOD2, ERO1A, PRKCB, NT5C3A, ZDHHC9, MYOZ1, TTC21A, LACTB2, CRABP2, NFKBIA, VAT1, TCN2, ABTB3, IL4I1, TBC1D8, JAML, S100A8, SLC45A3, ZNF445, TRAF5, OAZ2, RAB30, CCL5, PDZD2, HUNK, ISOC2, SLC18A3, CD9, ACADL, CCL22, TNIP1, SLC27A2, TSC22D3, EPSTI1, BAMBI, CALM3, SIK1, PFAS, MAFF, PLTP, DEFB121, P2RY13, SP110, ATF3, TMEM121, MEGF6, FGD2, REEP1, ITGB6, SPACA6, ITGA5, FXYD6, CXCL10, BSPRY, HPCAL1, SSTR2, SIX5, SIGLEC1, AOC3, ZP3, TPST1, CLEC6A, SRM, MS4A6A, LY86, UBD, RAB40B, PBX4, OLFML2B, ENO3, MYH10, LHFPL7, WNT5A, LAMB3, SULT1C2, CYFIP1, DOCK1, MT1F, ETNK2, FGL2, IDO2, PALLD, OASL, TUBB3, SLC25A24, CD40, CRLF2, BMP2, BIRC3, TMEM121B, FAM181A, BMP6, C1RL, GADD45G, WTAP, CFH, KIF20A, SELL, HES4, GRAMD1A, NT5DC2, DEXI, GJB2, IGFBP4, FCGR2B, TMEM176A, IER3, FKBP5, PLAAT4, UCHL3, SLC39A14, IFI27, VMO1, CXCL1, XAF1, JADE2, TBC1D16, SLC46A2, TMEM41A, IL7R, CD160, PLCB2, RND3, SSPN, NRTN, CCL17, SLC9A9, KCNE5, GPAT2, PKP2, ZDHHC18, SDC2, RUFY4, AQP3, RCAN1, PDCD1LG2, SPARC, EDN1, ICAM1, EFHC2, RASSF4, ADAMTS2, SEMA3C, MCL1, LDLR, RNASE1, L2HGDH, RIPOR2, HIF1A, KLHL23, NUAK2, PTPRO, FILIP1L, SOX4, H2BC21, VWF, HSH2D, QPCT, SP140, GTPBP2, CYP4V2, TLR8, TFAP2C, PTPRM, TM4SF19, FBXO6, MXD1, RSAD2, IFFO2, OSBPL5, P2RY11, TMT1A, TM6SF1, HMOX1, FCGR1A, IL6, TFPI, TACSTD2, NCOA5, TMEM237, ANAPC7, TXNIP, CD7, RARRES1, CCL3L3, FST, TLN2, CD163, CFB, HLA-DQB1, H2AJ, PDXP, MT1B, SRSF12, CYP4B1, SLC24A3, OLR1, SLC4A7, FOSL2, ETS2, CHST12, IL17RD, MYLK, VASH1, RCSD1, CASP7, VDR, ACY1, CLEC4G, ITGB3, PANX2, NRCAM, ABHD17C, CYBRD1, TAP2, CDKN2D, RTN1, NFE2, ARB2A, HHEX, DEFB1, CSF1R, OSBPL3, SLC38A6, PARP15, PLA1A, SEMA6B, TFDP2, CHCHD6, ANGPTL4, ITGB1BP1, CCL18, GUCA1A, CEBPD, NFKB2, SLC7A8, SLC2A5, DDIT4, SLC17A9, IFIT2, PPP1R14A, MCOLN1, HBEGF, INSL3, DLL1, FCAMR, TSFM, NDP, PLSCR1, KIR2DL3, SIDT1, GADD45A, MAP3K13, PPA1, TBC1D14, SH3PXD2A, NFIL3, DAB2, PCCA, LIN28A, SGPP2, AGRP, IL1R2, HLA-DMA, EFNA1, TMCC2, TRIP10, IGSF6, ZP2, ITPRIPL2, CA2, TRAF1, NACC2, PTEN, APOBEC3H, ITGAM, CLEC5A, NEXN, FBXL20, KIAA0232, MMP1, SLC28A3, NNMT, SEMA4A, MT1X, FOXD4, ABCE1, ATF5, NME1, ATXN7L1, CTPS1, OR5K1, GIMAP8, FAM110B, TMEM170B, DEPTOR, NAMPT, TMEM45A, CNN1, LGMN, CCNA1, PPP1R15A, TWIST1, MYC, GAS6, HERC5, SLCO2B1, STING1, SLC5A3, FZD2, IER5L, ROR2, SLC1A5, CCL26, KCNJ12, FZD4, ZSWIM4, BLVRB, CCL4L2, NEMP1, CD300LF, SLC27A1, USP12, BCAR3, HTN1, MTMR11, AUTS2, STAP1, PRF1, PCSK5, GSTM2, CALCRL, STAT4, NCCRP1, B4GALT5, MOB3B, CENPU, MARCKSL1, RIGI, STAB1, SERPINE1, ACTN2, TNNT2, GALNT18, ERI1, PIM3, CCL1, PLAC8, ONECUT3, GFPT2, EGLN3, DPYSL3, SERPINB7, GBP5, FUCA1, MAP1A, MET, FOXF2, CD38, WDR59, OGFR, PPM1H, TRIM56, ABRAXAS1, SLC25A28, CYTIP, ZNFX1, NANOS2, MMP10, CARD9, ESPNL, TREML1, TRAF3IP2, SCRG1, GCNT1, LY9, PDPN, CHST7, GRINA, SNTB1, TMED10, GPR132, IFI44L, CD1A, ETV3, LAMA3, PIMREG, PMEPA1, IL2RA, MYO7A, RSPH3, CCL19, NEURL1, CXCL12, GCNT3, DUSP1, MEF2C, DIPK1A, LAD1, SLC31A2, ENC1, IFNG, TIMP1, CDC45, LTB4R2, HK2, ITPR3, TNIK, ACAP1, PHETA1, SEPTIN4, ZNF395, SPHK1, ZNF573, ASS1, CYRIA, PTGS2, PTCRA, PLEKHG2, ARID3B, CLEC4D, MEFV, OSM, PLD1, FYB1, PERP, NOTCH3, ADORA3, ITSN1, HAMP, HYCC2, NAP1L1, DSE, SNCA, GFRA2, LILRA3, LY75, PRKCA, VSIG4, PDGFRB, GRIN3A, ENTHD1, TMEM171, ENDOD1, CLDN1, TMEM236, GZMB, ARHGEF35, TNFRSF9, PLEKHA7, NBN, KLHL30, NRP1, ADGRG2, CMBL, ENO2, DYRK3, ZBTB16, RAP1GAP, COL6A1, STAT1, ADRB2, HSD11B1, PTPRF, ZNF441, TMEM229B, COL8A2, RNASE6, PLA2G15, BATF2, ID3, CYP27B1, GALNT12, FRAT1, DDI2, ITGAV, ADM, CXCL5, DOCK4, SELENOP, LILRB5, C1QTNF1, CD209, SYT11, ZNF429, OAS1, DDX46, CXCL6, RHPN2, MMD2, CMTR1, CYP27A1, C9, E2F2, PFKFB3, DENND4C, CYBB, PLCXD1, CNIH3, TAFA1, EREG, PTGFRN, DAAM2, ALDH1A2, SRPX, VNN2, CDKN1C, CCL20, ST14, IRF4, FMO5, CD163L1, CRISPLD2, MRPL12, CDC42EP2, TSC22D1, ATP1A2, RILPL2, RBP7, S100A12, PELI2, IFITM2, PDE4B, SLAMF1, PCDH12, CCBE1, VEGFA, GALNT14, CD52, SOX13, DUSP6, CD300A, TGFA, ADA, EEPD1, TREM2, APBB1IP, SLC16A10, PARP9, IFI6, GPX3, PARM1, PHKG2, RCBTB2, DCUN1D3, ID4, KCNJ1, ZDHHC19, STRN3, RRAD, APOL3, MXD4, CIITA, TNFRSF4, VCAM1, TREM1, CELA1, HPGD, ARL9, UGP2, CTSV, OAS2, GBP1, CNGA1, LRRK2, NES, IL1B, IRF1, ASRGL1, MLLT11, PKD2L1, COCH, AKR1C3, SMPDL3A, LRP12, PIWIL4, P2RY8, HLA-DOA, LY6E, MAFB, PLAUR, ABTB2, MERTK, ARHGAP4, CXCL8, PIM1, SLC30A3, ENTPD7, TOGARAM2, SOCS1, TRIL, BAALC, TPRG1, TIMP2, TYMP, FGD5, IFI44, GPR84, FOS, LIMK2, SAP30, ALDH5A1, MMD, RPP25, SLC2A1, TSPAN32, TMEM71, ARNT2, CACNB3, PELI1, CACNA2D3, PNRC1, DCBLD2, CD274, ODAM, IL32, ARMCX2, MAOA, PGBD5, ANG, ZAR1, SLC7A11, FRMD4A, ITGAX, NEURL3, COL23A1, HPSE, SLC25A34, TKTL2, CAMK1, HERC6, NRGN, MAGEA2B, MTARC1, GIMAP5, RAMP1, PID1, MIPEP, PDK4, HESX1, H4C5, SDC4, H2AC6, LRRC61, H2AC18, RBMS2, PNPLA7, NTN1, H2BC5, EGR2, TSKU, ACO1, SEMA4B, NR5A1, CALHM6, PARP14, TOMM40, MYH11, NME4, NINJ1, SOCS2, GP1BA, BCAT1, MSL3, FSCN1, TDRD7, RPS6KA2, BATF3, HADH, KBTBD11, NOCT, PANX1, CD302, HMG20B, LOXL3, EVL, ST3GAL4, H4C14, PLK3, FCMR, RGS1, ASIP, TTYH2, VCAN, ATP8B4, ARL5B, TEX2, TNFAIP6, ALOX5AP, AIM2, MARCO, ITGB7, CA12, TMEM26, SEMA4D, TYMS, NUF2, CDC42EP5, TMEM120A, ZDHHC14, HES7, SLC46A3, OAS3, ACOD1, FABP3, UPB1, PMFBP1, GCHFR, NCAPG2, AMT, SELENOO, SRGAP3, EBI3, ELL2, GREM1, SLC1A2, CCL7, FLRT2, MBOAT1, RETREG1, ALDH7A1, SFXN2, MLPH, GBP3, SUCNR1, ABL2, PTPN2, CD36, TIAM2, POGLUT1, SLCO5A1, MOV10, CLEC4E, HCAR2, DDIT4L, TNIP3, TANC2, GPR35, CES3, FPR2, PTGER2, LILRA2, PCNX1, PKD2, C3AR1, BPGM, MCOLN3, MITF, JAG1, TDO2, HEXD, GPNMB, IRF7, MN1, H2AC21, ARID5B, DNASE2, IFIT3, CP, SAMD8, AP1S2, COTL1, CHST2, CCL14, CEP135, MTSS1, HCAR3, SLC43A2, SCG5, ASCL2, IRAK3, TNFRSF21, CKB, OR51A2, ABCC4, ANKRD29, FAS, C1S, RPS23, GGT5, IDO1, PPFIBP2, MYOF, GIMAP7, MAP3K8, SLC29A3, KAT2A, LYPD3, VCF2, DCBLD1, IMPA2, PYGL, ARHGAP22, PCDHB5, DDX60, CMTM8, MT2A, GPR183, TXNDC16, B3GALNT1, MPC2, LAMB1, CLEC10A, LILRA5, VASN, B4GALT1, AMDHD1, DTX2, NLRP3, PTGS1, FNTB, SNX24, FJX1, SVEP1, GJA3, NDFIP2, DHRS3, STOM, DNASE1L3, CD14, IL15RA, ITPKA, TLR4, HLA-DMB, SLFN13, MT1E, ZSCAN5A, PLSCR2, PRICKLE1, GPC4, COBL, PHC3, TXN, CGN, ST3GAL1, ST8SIA4, TNFSF8, EVI2B, PTGES, KIR2DL4, CATSPERB, DUSP19, PYCARD, RELB, EMP1, GATM, SPRY2, ABCA13, PDGFRL, GAPT, SCD, CCL23, MFGE8, PHTF2, DOCK3, ADAM19, ANKRD22, MAMLD1, LAG3, CRIPTO3, TAMALIN, PPARGC1B, SAMSN1, ETV5, CD1C, CCND1, TRANK1, SELENOM, LGALS2, MT1M, OGFRL1, ATP5MC1, CYP51A1, VRK2, CBR3, PRDM1, KRTAP26-1, VAV2, PLEKHA5, ZNF546, CCL4L1, GYPC, SAA2, P2RY6, BST2, LHX2, ABI3, A4GALT, PTGIR, FAH, AUH, STAC, RIT2, CLCN4, KLHDC8B, GLIPR1, HTRA1, CDA, SLC7A5, XIRP1, CCNB1, LYSMD2, RCN1, NFKBIZ, H1-0, VTN, CRIM1, HS3ST2, FANCE, TMEM117, RNF144B, DNAAF1, PON2, ARHGAP18, MAP1LC3A, PIPOX, ZEB1, SGK1, RUNX2, DPEP2, MEP1A, H4C8, PPARG, AMPH, LRP3, TNKS2, NR4A2, GLDN, KMO, PROC, NKG7, PRAG1, NAV2, GRAMD1B, SINHCAF, GNPDA1, TBXAS1, IFIT1, HES2, PDE1B, IFIH1, ABCB9, USP18, VWCE, NET1, PRLR, SORL1, IL3RA, AHCY, NUPR1, HAPLN3, AIF1, KLF2, CD84, THBS1, H2AC20, B3GNT2, MYO10, MT1G, AHNAK, TGFBR2, ANLN, EPAS1, APOO, CDC20, WLS, DOP1A, LHFPL6, KCNC1, IL27, GK5, PVR, GAL3ST4, MX2, CXCL9, LPAR6, PLCB1, CD1E, ANP32D, TMEM132A, RAB3IL1, RGS18, YPEL3, LBP, ITGAD, INSM1, SLCO3A1, ITPKB, ZNF366, HIPK2, SLC2A3, CHCHD10, PIK3IP1, KIAA1671, CTNNAL1, TLR5, SAMD9, HSD3B7, SIGLEC14, SAA1, CTLA4, PRG2, CXCR4, ORM1, RRP15, NUDT16, ESCO2, HELZ2, PPIF, TRIM69, TMEM163, FPR1, SPSB1, ERN1, IFITM3, SLCO4A1, RAB34, SPRED1, RPGRIP1, CCL2, ZNF792, GADD45B, SLC2A9, IGFN1, FOXD4L1, VNN1, ADORA2A, MYBPH, ARHGAP44, GNA13, ACOT11, SQLE, TSPAN7, ABCD2, PRUNE2, PPP3CC, SH3PXD2B, MUCL1, PLEKHM3, HNRNPL, TAP1, RTN4R, NECTIN2, GGCT, TMEM158, IGF1, PNPLA4, PRDM8, DDX60L, HS2ST1, ATP6V0D2, BARX2, SDS, RAC2, CCL3, ENPP2, PPP1R1A, CXCL13, SPON2, SLC25A37, SLC6A12, MLEC, NEURL2, FSTL3, DHRS13, NINJ2, NCF1, CMKLR1, CD44, ABCB4, HLA-DOB, RHBDD2, LILRB2, SOCS3, CEBPA, CHST4, SLC39A10, INSIG1, PLAAT3, HIVEP1, SLAMF9, TNFAIP3, CCR7, KL, AXL, CMPK2, ITGAL, SIRPB1, SLC22A4, SLC35E3, TLR7, SIAH2, RASGRP3, ADORA2B, TGM1, DNASE2B, KCTD12, ITIH4, TBC1D4, SMAD6, DPP4, SMOX, HAS3, UCP2, MLLT6, CLDN7, MT1H, TMEM38B, HOMER2, GFOD1, MPZL1, SLC30A2, APOBEC3A, TFCP2L1, NAP1L5, KCTD14, UBASH3B, TIMP3, TMEM37, CSF2RB, CCL8, CHST13, BHLHE41, DHX58, UNC93B1, INSIG2, SCGB1C1, CASP5, SLC40A1, ORM2, AHSG, WDR36, TPCN1, IRAK2, SERPINI1, AFAP1L1, CD276, S100A9, CYSLTR1, PMAIP1, GALM, TTC3, EARS2, PSME2, IFNA10, SLC12A8, PIM2, CXCR5, ASPHD2, PDE3B, GAL, CD82, RNF128, PICK1, SLC16A6, TRIM22, TCP11L2, NIPAL1, NSUN7, ME1, WARS1, USP11, ITPR2, CD80, GLS, FBXO16, IDH2, RABAC1, PIEZO1, JAKMIP2, AICDA, NIPAL4, HOMER3, PDIA6, PTGER4, SPINT2, PDE4D, ARMC9, NLN, GPR34, GK, SPOCD1, CTDSPL, RDX, MTF1, ARRDC3, ACP5, ZCWPW1, SORT1, SPRY1, KCNF1, ZNF467, TPM2, PDSS1, CRYBB1, ENPP4, MX1, ST6GALNAC2, SPATA21, CCL3L1, EIF2AK2, H3C4, AOC2, TRIM5, SERBP1, RASL11B, TUT7, PAQR8, DYNLT2B, LIPA, EPS8, ACOT9, ACTA2, TLCD4, CISH, TOR1B, C3, TMEM196, MATK, SPP1, LAMP3, UST, MID2, SLC41A2, ADM2, CAMK2A, EDEM1, RSU1, SBNO1, MUC1, PLEKHA4, MYO1B, ADGRE3, IFITM1, ALOX15B, KCNJ2, MS4A14, RAB7B, ACVRL1, MAF, GSTM1, PFKP, MCOLN2, LCE2D, NUB1, EID2B, SLC39A8, PLEKHG3, AARS2, LSS, TNNI2, GPD1L, HSPA5, CD83, C8A, CLYBL, RNF19B, OR2H1, STIMATE, RASGRP1, TAGAP, RGS2, SLC47A1, IRS2, KANK4, HEY1, LMO2, ARHGEF5, NDRG1, GBP4, CEP55, VAMP5, SEMA6A, SLAMF8, ELOVL7, PLA2G4B, TMEM140, ZNF85, ITGA3, TLE1, SNTG2, ILDR1, PARP10, CD300LB, DUSP16, PM20D2, CSRNP1, RRM2, IL1A, PRAM1, IL1RN, LRRC25, GRAMD2B, FABP4, FHL1, SERPINE2, CCDC102B, SLC26A11, KLF4, SNX10, QSOX1, VMA22, CASZ1, ECSCR, GSDMD, F3, CNRIP1, LIMA1, FABP5, SERPINA1, ATOH8, CEMIP, TNFSF10, KIAA1210, GPT, MT1A, FBP1, SIGLEC10, F13A1, GAS7, AOX1, CD33, SPRED2, WFS1, DOK2, ARRDC4, ANPEP, RTP4, S100A4, UCHL1, FBLN5, GNA15, GCH1, FERMT2, SARDH, ABCC5, CD70, TM4SF1, P2RX1, ADK, FOLR2
